Paper: PMC10302540 (part 8 of 19)
Gene lists read by software from the paper's tables and supplementary files (Rummagene). Names were converted to human gene symbols, whatever the organism studied; row order is not kept.

Column: mmc7.xlsx-G2_Positive-Names_of_the_transcripts_with_Gi2_0_01
Caption: Table S7
Genes (1199): A1BG, ABCA13, ABCA4, ABCB9, ABTB3, ACHE, ACOXL, ACTC1, ACTN2, ADA, ADAM12, ADAM32, ADAM33, ADAM8, ADAMDEC1, ADAMTS14, ADAMTSL5, ADD2, ADGRB1, ADGRB2, ADGRD1, ADGRF1, ADGRF4, ADGRG2, ADGRG3, ADGRL1, ADH1C, ADM5, ADTRP, AEBP1, AIFM3, AIM2, AKR1B10, ALDH1A3, ALDH1L2, ALS2CL, AMH, AMZ1, ANGPTL6, ANKRD1, ANKRD22, ANKRD35, ANKRD9, ANLN, ANO5, ANXA2, ANXA8, ANXA8L1, AP3B2, APBA2, APCDD1L, APLP1, APOC1, APOL1, AQP9, ARHGAP4, ARHGEF25, ARHGEF4, ARL4C, ARL4D, ARL9, ARMC12, ARMH1, ARPC1B, ARSI, ART5, ARTN, ASGR1, ASIC1, ASIC2, ASIP, ASNS, ASPHD2, ASPNAT, ATG9B, ATP10B, ATP1A3, ATP6V0A4, ATP6V0D2, ATP6V1B1, ATP8B3, ATXN7L2, AURKA, AURKB, B3GALT5, B3GNT7, B3GNT8, B4GALNT1, B4GALNT3, B4GALNT4, BACE2, BAG2, BAIAP2L1, BASP1, BATF, BBLN, BCAS1, BCL2A1, BCL2L12, BCL2L15, BCO2, BDH1, BDKRB1, BDKRB2, BEAN1, BEND6, BEST4, BIK, BIRC5, BLK, BMP7, BMPR1B, BNC1, BRSK1, BUB1, BUB1B, C11orf86, C14orf132, C1QL1, C1QTNF1, C1R, C1S, C1orf116, C1orf21, C1orf53, C2, C2CD4A, C5orf46, C6orf141, C8G, CABYR, CACNA1G, CACNA1I, CACNB1, CACNB3, CACNB4, CACNG4, CADM3, CADM4, CALB2, CAMK2N2, CAPG, CAPS, CARD11, CARD14, CARMIL2, CASKIN1, CATSPER1, CBLC, CBR3, CCBE1, CCDC136, CCDC154, CCDC28B, CCDC78, CCDC80, CCIN, CCL11, CCL13, CCL18, CCL19, CCL21, CCL26, CCN5, CCNA1, CCNB1, CCNB2, CCNE1, CCNF, CCNO, CCNP, CD177, CD19, CD44, CD7, CD79A, CD82, CDC20, CDC25A, CDC25C, CDC50B, CDCA3, CDCA5, CDCA7, CDCA8, CDCP1, CDH15, CDH17, CDH3, CDK5R2, CDKN3, CDT1, CEBPB, CEL, CELF5, CELSR3, CEMIP, CEND1, CENPA, CENPM, CENPW, CEP55, CERCAM, CFAP263, CFAP300, CFAP45, CFH, CFHR3, CHAC1, CHAF1B, CHD5, CHGB, CHI3L1, CHI3L2, CHIT1, CHRDL1, CHRDL2, CHRNA1, CHRNA5, CHST6, CHTF18, CIDEC, CILP, CILP2, CKMT1B, CKMT2, CKS2, CLCNKA, CLCNKB, CLDN11, CLEC11A, CLGN, CLIC3, CLIC6, CLIP4, CLMB, CLMP, CLVS1, CNFN, CNIH2, CNKSR1, CNN2, CNTN3, CNTN6, CNTNAP1, COCH, COL10A1, COL11A1, COL13A1, COL16A1, COL17A1, COL1A1, COL1A2, COL22A1, COL24A1, COL26A1, COL3A1, COL5A1, COL6A1, COL6A2, COL6A3, COL7A1, COL8A2, COLEC12, COLGALT2, COLQ, COMP, CORO2B, CORO6, COX6B2, CPA4, CPEB1, CPNE7, CPXM1, CPZ, CRABP2, CRACD, CREB3L1, CRLF1, CRP, CRYBG2, CRYGS, CSPG5, CST2, CST6, CTHRC1, CTNND2, CTSK, CTXN1, CXCL1, CXCL13, CXCL5, CXCL6, CXCL8, CXCR5, CYB5R2, CYP11A1, CYP19A1, CYP1B1, CYP26A1, CYP27B1, DAPK2, DAW1, DBN1, DCBLD2, DCN, DCST2, DDX3Y, DERL3, DES, DHRS2, DIO2, DIRAS1, DLGAP5, DLX4, DMP1, DMRT2, DNAAF3, DNAH17, DNAH9, DNAJB13, DNASE1, DNER, DOCK3, DOK7, DPF1, DPYSL4, DRP2, DUOX1, DUOXA1, DUSP15, DUSP9, E2F7, E2F8, ECEL1, ECM1, EEF1A2, EFEMP1, EFNA4, EFNA5, EGFL6, EHF, EIF1AY, ELAPOR1, ELFN2, EME1, EMILIN1, EN1, EN2, ENTPD3, EPB41L4B, EPHA1, EPHA10, EPHB2, EPHX3, EPN3, EPOP, EPS8L1, EPS8L3, ERBB4, ERC2, EREG, ESRP1, ETV4, EYA1, F2, F3, FA2H, FAAP24, FAHD2B, FAIM2, FAM167A, FAM180A, FAM20A, FAM3B, FAM43B, FAM78B, FAM90A1, FANCA, FAP, FAXC, FBF1, FBLN1, FBN2, FBXO2, FBXO32, FBXO41, FCGR1A, FCHO1, FCRL2, FCRL5, FCRLA, FGA, FGB, FGF7, FGF9, FGG, FHL2, FKBP10, FKBP11, FLNC, FMOD, FNDC4, FOSL1, FOXA1, FOXA2, FOXA3, FOXD1, FOXM1, FOXP3, FSCN2, FSD1, FST, FUT2, FXYD3, FXYD5, FZD10, FZD2, G0S2, GABBR1, GABRP, GAD1, GADD45G, GALNT17, GARIN5A, GAS2L2, GASK1A, GATA3, GCK, GCNT1, GDF10, GDF5, GFAP, GFPT2, GGN, GIPR, GJB3, GJB4, GJB5, GLDN, GLRB, GNB3, GNG4, GOLGA8B, GPC1, GPC3, GPR143, GPR153, GPR15LG, GPR173, GPR68, GPR84, GPRC5A, GPSM1, GPX1, GPX2, GREM1, GREM2, GRHL2, GRHL3, GRIK4, GRIK5, GRIN2D, GSDMB, GSG1, GTSE1, GUCY2D, GXYLT2, GYG2, H2AX, H3C4, HACD1, HAGHL, HAMP, HAPLN3, HAS1, HAS2, HCAR2, HCAR3, HCN2, HCN4, HHIPL2, HJURP, HMGA1, HMGA2, HMGB3, HOMER2, HOXA11, HOXA13, HOXB9, HOXD11, HP, HPDL, HPX, HS3ST3A1, HSD11B1, HSD17B6, HSF2BP, HSH2D, HSPA2, HSPB6, HSPB7, HTR1D, HTRA4, IBSP, ICAM5, IFNE, IGDCC4, IGF2, IGF2BP2, IGF2BP3, IGFBP1, IGFBP2, IGFLR1, IGFN1, IGLON5, IGSF22, IGSF5, IGSF9, IKBKE, IL11, IL17D, IL1R2, IL1RN, IL20RA, IL20RB, IL2RA, IL6, IMPDH1, INAFM1, INHA, INHBE, INPP5J, INSL3, INSRR, INSYN2A, IQGAP3, IRS2, IRX6, ISLR, ISLR2, ISM2, ITGA2B, ITGB6, ITGBL1, ITIH1, ITIH3, ITIH4, ITPKA, IZUMO4, JAK3, JPT1, JSRP1, KAZALD1, KCND1, KCND2, KCNG1, KCNH2, KCNH3, KCNIP1, KCNIP3, KCNK15, KCNK17, KCNN4, KCNS1, KCTD17, KDELR3, KDM5D, KHDC1, KIAA1549L, KIF14, KIF15, KIF18B, KIF20A, KIF23, KIF26B, KIF2C, KIF4A, KIRREL3, KLC3, KLHDC7B, KLHL35, KLRC2, KNDC1, KREMEN2, KRT14, KRT15, KRT17, KRT19, KRT5, KRT7, KRT80, KRT81, KRTCAP3, L1CAM, LAG3, LAGE3, LAMB3, LAMC2, LAMP5, LAT, LBP, LCN2, LEF1, LEFTY1, LENG9, LEP, LGALS1, LGALS12, LGALS3, LGALS3BP, LHX2, LIF, LIMK1, LIMS3, LIPH, LMO1, LMTK3, LOC728743, LOXL1, LOXL2, LPAR2, LRFN4, LRG1, LRP8, LRRC15, LRRC2, LRRC4C, LRRC8E, LRRN1, LRRN2, LRRN4, LRRN4CL, LSAMP, LTF, LTK, LUM, LY6H, LY96, LYPD1, LYPD3, LYPD6, LYPD6B, MAGED4, MAGED4B, MAGEL2, MAN1C1, MAP3K15, MAP6D1, MAPK4, MARCO, MAST1, MAT1A, MATN3, MATN4, MC1R, MCF2L2, MCUB, MDFI, MDK, MEI1, MEIS3, MELTF, MESP2, MEST, METRNL, MFAP2, MFAP4, MFAP5, MFSD2A, MFSD2B, MFSD6L, MIA, MICALL2, MINAR1, MISP, MKX, MLLT11, MLPH, MMP12, MMP17, MMP19, MMP2, MMP23B, MMP7, MMP9, MND1, MNX1, MOCOS, MOXD1, MPP2, MRAP2, MRC2, MRGPRF, MSX2, MT1A, MT1E, MT1G, MT1M, MT1X, MT2A, MT3, MTUS2, MUC1, MUC12, MXRA8, MYBL2, MYCBPAP, MYEOV, MYLK2, MYO15A, MYO16, MYO3B, NACAD, NALCN, NALF2, NAT14, NAV3, NCAM1, NCAM2, NCCRP1, NCMAP, NDP, NDRG4, NECTIN4, NEFL, NEFM, NEIL3, NFKBIZ, NICOL1, NINJ2, NIPAL4, NKD2, NKX3-2, NLRP2, NPAS3, NPC1L1, NPEPL1, NPIPB3, NPM3, NPTXR, NRG4, NRIP3, NTNG1, NTNG2, NUDT1, NUDT10, NUDT11, NUF2, NUMBL, ODAD2, ODAD3, OLFM2, OLIG1, ONECUT2, OR13A1, ORC6, OSM, OTOF, OXTR, P2RX6, P2RY6, P3H3, P4HA3, PABPC1L, PADI1, PADI3, PAK6, PANX2, PARVB, PCBP3, PCBP4, PCDH7, PCOLCE, PCP4, PCSK1, PDE10A, PDE6G, PDGFRA, PDGFRL, PDLIM4, PDLIM7, PDPN, PGAM2, PHACTR3, PHLDA2, PI15, PI3, PIANP, PIF1, PIMREG, PIP5KL1, PITX1, PITX2, PKD1L2, PKIA, PKMYT1, PKP3, PLA2G2A, PLA2G2D, PLA2G4D, PLA2G5, PLAAT1, PLAU, PLAUR, PLEKHB1, PLEKHF1, PLEKHG4B, PLEKHS1, PLK1, PLP2, PLPP2, PLPPR4, PLTP, PLXNA4, PLXNB3, PMAIP1, PMCH, PNOC, POC1A, PODN, PODNL1, PODXL2, POU2AF1, PPDPFL, PPIC, PPM1J, PPM1N, PPP1R14B, PPP1R1A, PPP1R1B, PPP1R36, PPP2R2C, PRAME, PRDM6, PRELP, PRG4, PRIMA1, PROM1, PROM2, PRR15, PRR19, PRRT3, PRRX1, PRRX2, PRSS3, PRSS53, PSAT1, PSCA, PSD, PSD3, PTGDS, PTGER1, PTGES, PTGIS, PTHLH, PTK6, PTPRH, PTPRN, PTPRZ1, PTTG1, PTX3, PUSL1, PVALB, PYCARD, PYCR1, PYGO1, QSOX1, QTGAL, RAB25, RAB26, RAB27B, RAB40A, RAB42, RAB6B, RAC3, RAD54L, RAMP1, RANBP17, RAPGEFL1, RARRES1, RARRES2, RASGEF1C, RASL11B, RBCK1, RBM11, RCC1, RCN3, RCOR2, REC8, RECQL4, REEP2, REEP4, REEP6, RET, RFLNA, RGS11, RGS16, RGS17, RGS20, RGS4, RHCG, RHOF, RIC3, RIMS2, RIMS4, RIN1, RNASE2, RNF175, ROBO3, ROM1, ROR2, RPL22L1, RPL28, RPL36A, RPL39L, RPS4Y1, RSPO4, RTN4R, RUFY4, RUNDC3A, RUNX1, RYR2, S100A11, S100A2, S100A6, S100B, S1PR2, SAA1, SAA2, SALL4, SAPCD2, SCARA5, SCG2, SCG3, SCG5, SCIN, SCN2A, SCN3A, SCNN1A, SCNN1G, SCRG1, SEC14L5, SELENOM, SEMA3A, SEMA3B, SEMA3C, SEMA4B, SEMA7A, SERPINA3, SERPINA4, SERPINA5, SERPINE1, SERPINF1, SFN, SFRP2, SFTPB, SH2D2A, SH3BGRL3, SHISA2, SHISA4, SHISAL1, SHOX2, SIGLEC15, SIX2, SIX4, SKA1, SKAP1, SLC12A8, SLC14A2, SLC16A5, SLC17A9, SLC22A15, SLC24A3, SLC26A7, SLC2A6, SLC30A3, SLC34A2, SLC35F3, SLC38A3, SLC38A5, SLC4A3, SLC4A5, SLC52A1, SLC52A2, SLC52A3, SLC6A16, SLC6A17, SLC6A20, SLC7A11, SLC7A4, SLC7A5, SLC8A2, SLC9A2, SLCO5A1, SLITRK2, SLN, SLPI, SMARCD3, SMCO3, SMIM29, SMIM3, SMOC1, SMOC2, SNX32, SOCS1, SORCS2, SP5, SPACDR, SPATC1L, SPDEF, SPEG, SPHK1, SPINK1, SPINK13, SPOCD1, SPOCK1, SPON2, SPSB1, SPTBN2, SPTSSB, SRPK3, SRPX, SRPX2, SRRM3, SSC4D, SSC5D, ST14, ST6GALNAC5, ST8SIA5, STAC2, STAP1, STEAP3, STK32C, STK33, STMN2, STRA6, STRC, STX1A, STYK1, SULT1A2, SULT2B1, SULT4A1, SUSD4, SV2B, SYBU, SYCE1L, SYN1, SYNC, SYNE4, SYNGR3, SYT12, SYT13, SYT3, SYTL1, TACC3, TACSTD2, TAF10, TAFA3, TBC1D2, TBC1D3B, TBC1D3C, TBX1, TBX15, TBX18, TCF7, TCHH, TCIRG1, TDO2, TDRD5, TEDC2, TENT5B, TF, TFAP2A, TFAP2C, TFCP2L1, TFPI2, TFR2, TGFBI, TGM1, THBS2, THRSP, THSD4, TICRR, TIMP1, TIPE3, TJP3, TK1, TLCD1, TLCD3B, TLE6, TLL2, TM4SF19, TMC4, TMC5, TMEM119, TMEM130, TMEM132A, TMEM145, TMEM151A, TMEM158, TMEM44, TMEM45A, TMEM59L, TMEM61, TMEM63C, TMEM92, TMIE, TMPRSS13, TMPRSS2, TMPRSS3, TMPRSS4, TMPRSS6, TNC, TNFRSF17, TNFRSF18, TNFSF12-TNFSF13, TNNC2, TNNI2, TNNT1, TNS4, TPD52L1, TPM2, TPRG1, TPSG1, TPST2, TPX2, TRABD2A, TRAIP, TREM1, TRIB3, TRIM17, TRIM29, TRIM46, TRIM54, TRNP1, TROAP, TRPM8, TRPV3, TSKU, TSPAN8, TSPO, TTC39C, TTK, TTYH1, TUBA3D, TUBA3E, TUBB2B, TUBB3, TWIST1, UBE2C, UBE2S, UCHL1, UCP2, UHRF1, ULBP1, UNC13A, UNC5A, UPK3B, UPP1, USP9Y, UST, UTY, VGF, VGLL3, VSIG10L, VSTM2L, VTN, VWA3A, VWA3B, VWDE, WDR62, WDR86, WFDC2, WFDC3, WNT10A, WNT10B, WNT2, WNT4, WNT5A, WNT5B, WNT7B, WT1, XDH, XK, ZBED2, ZBTB7C, ZCCHC12, ZFHX4, ZFPM1, ZFY, ZGLP1, ZNF114, ZNF365, ZNF385A, ZNF703, ZNHIT2, ZP1, ZPLD1

Column: mmc7.xlsx-G3_Negative-Names_of_the_transcripts_with_Gi3_-0_02
Caption: Table S7
Genes (115): ADAM12, ADAM23, ADAMDEC1, ADAMTS12, ADGRG2, ANOS1, ARFGEF3, AVPR1A, BMAL2, C7, CACNA2D1, CD163, CD84, CDKL5, CEMIP, CNTN1, COL11A1, COL12A1, COL14A1, COL15A1, COL1A1, COL1A2, COL3A1, COL5A1, COL5A2, COL6A3, COL8A1, CPA3, DCN, DDI2, DDR2, EBF2, EDIL3, EFEMP1, ELK3, EPHA3, F13A1, FAP, FBN1, FLRT2, FN1, FNDC1, GALNT5, GREM1, GRIN2A, GTF2A1, GUCY1A2, HACD2, HAS2, HGF, HMCN1, IL2RA, IL6ST, IL7R, INHBA, IPMK, ITGA11, ITGA8, ITGA9, ITGBL1, KCNK2, KIRREL1, KLHDC8A, LIMS1, LNPEP, LUM, MACF1, MAMDC2, MBNL3, MCTP1, MFAP5, MGAT5, MMP16, MRC1, MYOCD, NFATC2, NHSL2, P2RY1, PALM2AKAP2, PCDH17, PCDH7, PCDHAC2, PDE3A, PDGFRA, PIEZO2, PIK3CG, PLXNC1, PODN, POSTN, PREX2, PRKG1, PRR11, PRRX1, RGS7BP, RUNX1T1, SERINC5, SFRP2, SLIT2, SORCS3, STRN, SULF1, TAOK1, TBX18, TGFBI, THBS2, TMED7-TICAM2, TNC, TSHZ2, UHMK1, UNC5C, VCAN, VGLL3, ZDHHC20, ZNF354C, ZNF366

Column: mmc7.xlsx-G3_Positive-Names_of_the_transcripts_with_Gi3_0_01
Caption: Table S7
Genes (1427): ABAT, ABCA7, ABCB8, ABCC2, ABCC6, ABCG5, ABHD1, ABHD11, ABHD14A, ABHD16B, ABHD17A, ABHD8, ACAA1, ACADL, ACADS, ACADVL, ACAP3, ACBD4, ACCS, ACE2, ACHE, ACMSD, ACOT1, ACOT11, ACOT4, ACOT6, ACOT7, ACOT8, ACP5, ACSBG2, ACSM1, ACSM2A, ACSM2B, ACY1, ACY3, ADAMTS13, ADAP1, ADAT3, ADCK5, ADCY10, ADH6, ADHFE1, ADIRF, ADM2, AFM, AFMID, AFP, AGAP4, AGAP6, AGER, AGMAT, AGPAT2, AGT, AGTRAP, AGXT, AGXT2, AIFM1, AIFM3, AKR1A1, AKR1B10, AKR1C1, AKR7A3, AKR7L, ALB, ALDH1L1, ALDH3A1, ALDH4A1, ALDH8A1, ALDOB, ALKBH6, ALKBH7, ALPI, ALPL, ALS2CL, AMBP, AMDHD1, AMDHD2, AMH, AMN, AMT, AMY1A, AMY2A, AMY2B, ANAPC11, ANKK1, ANKRD2, ANKRD24, ANKRD9, ANKS3, ANKS4B, ANO9, ANPEP, ANTKMT, ANXA13, ANXA9, AP1G2, AP1M2, APBB3, APOA1, APOC2, APOE, APOH, APOM, APRT, AQP6, AQP7, ARHGAP33, ARHGAP8, ARHGEF10L, ARHGEF16, ARL6IP4, ARMC12, ARMH1, ARRDC1, ARSF, AS3MT, ASIC3, ASIP, ASPDH, ASPSCR1, ASRGL1, ATAD3A, ATAD3B, ATG16L2, ATG4B, ATG4D, ATOH7, ATOX1, ATP2A1, ATP2C2, ATP5F1D, ATP5IF1, ATP5MC1, ATP5ME, ATP5MF, ATP5MK, ATP5PD, ATP6V0C, ATP6V0E2, ATP6V1B1, ATP6V1C2, ATP6V1F, ATXN7L2, AURKAIP1, AZGP1, B3GAT3, B4GALT7, B9D1, BAD, BAIAP2L2, BAIAP3, BBLN, BBOX1, BCAT2, BCL7C, BCO2, BGLAP, BICDL1, BIN1, BIRC7, BLOC1S1, BLVRB, BNIPL, BRICD5, BSG, C10orf62, C11orf52, C11orf86, C14orf180, C19orf25, C19orf33, C19orf53, C19orf73, C1QL1, C1QTNF12, C1orf122, C1orf159, C1orf210, C1orf53, C2orf81, C6orf136, C8G, C9orf50, CABP1, CABP7, CACFD1, CACNA1E, CALB1, CALML3, CAMK2B, CAMSAP3, CAPN10, CAPN12, CAPN13, CAPN15, CAPN3, CAPS, CARMIL3, CATIP, CATSPER2, CATSPER3, CATSPERQ, CBLC, CCDC106, CCDC107, CCDC12, CCDC124, CCDC150, CCDC154, CCDC157, CCDC159, CCDC167, CCDC17, CCDC24, CCDC28B, CCDC40, CCDC57, CCDC61, CCDC78, CCDC88B, CCL15, CCL17, CCNL2, CCNO, CCS, CDC34, CDH16, CDHR2, CDHR5, CDK10, CDK2AP2, CDK3, CDK5RAP3, CEL, CELF6, CEMP1, CENATAC, CENPT, CERS4, CES2, CES3, CFAP119, CFAP144, CFAP410, CFAP65, CFAP70, CFAP73, CFAP90, CGREF1, CHAD, CHADL, CHCHD10, CHCHD5, CHDH, CHLSN, CHMP2A, CHST13, CHST5, CHTF18, CIAO2B, CIAO3, CIMAP1B, CIMIP2B, CIMIP2C, CISD3, CITED4, CKB, CLASRP, CLCN7, CLCNKA, CLCNKB, CLDN3, CLDN9, CLDND2, CLEC18A, CLEC18B, CLEC18C, CLN6, CLRN3, CLTB, CLTRN, CLVS1, CLYBL, CNDP1, CNFN, CNTD1, COA3, COL4A3, COMMD4, COMTD1, COPE, COPS9, COQ4, COQ9, CORO6, CORT, COX14, COX17, COX4I1, COX5A, COX5B, COX6A1, COX6A2, COX6B1, COX6C, COX7B, COX7C, COX8A, CPN2, CPNE7, CPO, CPT1B, CPTP, CRACR2B, CRB3, CREB3L3, CRIP3, CRYAA, CRYAB, CRYBB2, CRYBB3, CRYGS, CRYL1, CRYM, CSAD, CSDC2, CTRL, CTXN1, CTXN3, CXCL14, CYBA, CYC1, CYP17A1, CYP21A2, CYP24A1, CYP27B1, CYP2C8, CYP2C9, CYP2D6, CYP2D7, CYP2E1, CYP3A4, CYP3A5, CYP4A11, CYP4F12, CYP4F2, CYP4F3, CYSRT1, CYSTM1, D2HGDH, DAO, DBNDD1, DBP, DCST2, DCXR, DDC, DDIT3, DDT, DDTL, DECR2, DEFB1, DENND6B, DGCR6, DGCR6L, DHDH, DHRS11, DHRS12, DHRS4, DHRS4L2, DIO1, DNAAF1, DNAAF3, DNAAF8, DNAH1, DNAI1, DNAJC4, DNASE1, DNASE1L2, DNHD1, DNLZ, DNPH1, DOC2A, DOHH, DOK7, DPF3, DPM2, DPM3, DPP7, DPYS, DRC12, DRC7, DRD4, DRICH1, DTYMK, DUS1L, DUSP15, DUSP23, DUSP9, DVL1, DXO, DYNC2I2, DYNLRB1, DYNLRB2, E4F1, EBP, ECH1, ECHDC2, ECHDC3, ECHS1, ECI1, EDF1, EEF1A2, EGFL8, EIF4EBP1, EIF4EBP3, ELF3, ELMO3, ELOB, EMC9, EME2, EMILIN3, EMX1, ENDOG, ENKD1, ENO3, ENOSF1, ENPP7, ENTPD2, ENTPD8, ENTREP2, EPHX2, EPS8L2, EPS8L3, ERAS, ESPN, ESRRA, ETFB, ETNK2, ETV2, EVPL, EVPLL, EXD3, EXOC3L4, EXOSC4, F10, F11, F12, F7, FA2H, FAAH, FAAP20, FABP1, FABP3, FABP6, FAM131C, FAM151A, FAM162A, FAM174C, FAM186A, FAM193B, FAM222A, FAM3A, FAM50A, FAM81B, FASTK, FAU, FBP1, FBXL15, FBXL6, FBXL8, FBXO2, FBXO44, FBXW5, FCAMR, FDX2, FGF17, FGFR4, FHIT, FITM1, FKBP2, FKBP8, FLRT1, FMO1, FN3K, FOLR1, FOXD4, FOXD4L1, FOXH1, FOXJ1, FOXQ1, FOXRED1, FRMD1, FRMPD1, FTCD, FUOM, FUT3, FUT6, FUZ, FXYD2, G6PC1, GADD45G, GADD45GIP1, GAL3ST1, GALE, GALK1, GAMT, GARIN5A, GATD1, GATM, GC, GCAT, GCHFR, GCM1, GDA, GDF15, GDPD3, GET4, GFER, GGT1, GGT6, GGTLC1, GGTLC2, GJB1, GK, GLI4, GLIS1, GLOD5, GLTPD2, GLYAT, GLYATL1, GLYCTK, GNMT, GNPTG, GNRH1, GOLGA6L9, GOLGA8A, GOLGA8B, GOLT1A, GPD1, GPHRB, GPR137, GPR35, GPT, GPT2, GPX2, GPX3, GPX4, GRAMD2A, GRB7, GRIN3B, GRTP1, GSDMB, GSDMD, GSS, GSTA1, GSTA2, GSTK1, GSTT1, GSTZ1, GUCA2B, GUK1, H1-2, H2AB1, H2AC17, H2AC18, H2AC20, H2AC25, H2AC8, H2AJ, H2BC5, H3C4, H4C11, HAAO, HAGH, HAGHL, HAO2, HAPLN4, HBA1, HBA2, HCFC1R1, HCN3, HDAC10, HDAC11, HDHD3, HES6, HEXD, HEXIM2, HGD, HGFAC, HGH1, HHLA2, HIGD2A, HINT2, HIP1R, HMGCS2, HNF1A, HNF4A, HOGA1, HOMER3, HPCA, HPD, HPN, HPX, HRAS, HSBP1L1, HSD11B1L, HSD17B14, HSD17B3, HSD3B2, HSD3B7, HSF4, HSPB1, HSPB9, HSPBP1, HSPE1, HYAL1, HYI, IDNK, IDUA, IFI27L1, IFT27, IGFALS, IHH, IL17RB, IL17RC, IL22RA1, IL32, INHBE, INO80B, INO80E, INPP5J, IRF7, IRX6, ISOC2, IYD, IZUMO4, JMJD7-PLA2G4B, JMJD8, JOSD2, JSRP1, KAT2A, KCNH6, KCNJ11, KCNJ13, KCNJ4, KCNK7, KCP, KHK, KIF12, KIFC2, KISS1, KLC3, KLF15, KLHDC7A, KLHDC9, KLHL17, KLKB1, KMT5C, KNG1, KPTN, KRT18, KRT8, KRTAP5-1, KRTAP5-10, KRTAP5-8, KRTAP5-9, KRTCAP2, KRTCAP3, L3MBTL1, LAMTOR2, LAMTOR4, LAMTOR5, LARGE2, LBX2, LCAT, LCN12, LDHD, LEAP2, LENG8, LGALS2, LGALS4, LHPP, LIAT1, LIME1, LIN37, LIN7B, LINGO4, LLGL2, LMF1, LMNTD2, LOC391322, LOC728743, LPIN3, LRIT3, LRMDA, LRRC19, LRRC24, LRRC45, LRRC46, LRRC56, LRRC66, LRRC73, LRRC75B, LSM4, LSM7, LSMEM1, LUC7L, LYG1, LYSMD4, MAB21L4, MACROD1, MAGIX, MAL, MAMDC4, MAN2C1, MAP1LC3A, MAPK12, MAPK15, MAPK8IP1, MAPK8IP3, MARVELD3, MATCAP1, MBD3, MBLAC1, MCAT, MCCD1, MCRIP2, MESP1, METRN, METTL26, METTL27, MFSD12, MGMT, MIB2, MICOS13, MIEN1, MIF, MIIP, MIOX, MISP, MIX23, MLST8, MLXIPL, MMP24, MOGAT3, MORN1, MORN5, MPG, MPND, MPST, MROH6, MROH7, MRPL12, MRPL2, MRPL23, MRPL24, MRPL27, MRPL28, MRPL34, MRPL38, MRPL40, MRPL41, MRPL52, MRPL53, MRPL54, MRPL55, MRPL57, MRPS12, MRPS15, MRPS21, MRPS24, MRPS26, MRPS34, MSH5, MSRA, MSRB1, MST1, MT1G, MT1H, MTFP1, MTHFS, MTLN, MTX1, MUC12, MUC20, MUC4, MUC5B, MUC6, MUTYH, MVD, MVK, MXD3, MYG1, MYH14, MYH3, MYH7B, MYL3, MYL5, MYO15B, MYO18A, MYO7B, MYOM3, MZF1, MZT2A, MZT2B, NAA38, NAPRT, NAPSA, NAT8, NBL1, NDOR1, NDUFA1, NDUFA11, NDUFA13, NDUFA2, NDUFA3, NDUFA7, NDUFAF3, NDUFAF8, NDUFB1, NDUFB10, NDUFB11, NDUFB2, NDUFB7, NDUFB8, NDUFB9, NDUFC1, NDUFS5, NDUFS6, NDUFS7, NDUFS8, NECAB2, NECAB3, NENF, NEU4, NEURL3, NFKBIB, NFKBID, NGEF, NHERF1, NHERF4, NICOL1, NIT2, NKAIN4, NLRP6, NLRP9, NME3, NME4, NMRAL1, NOL12, NOL4, NOSIP, NOXA1, NOXO1, NPB, NPEPL1, NPFF, NPHS1, NPIPB3, NPM2, NQO2, NR1I2, NR1I3, NR2F6, NRBP2, NRL, NRN1L, NRTN, NRXN2, NSMF, NT5C, NT5M, NTHL1, NUBP2, NUDT14, NUDT16L1, NUDT18, NUDT22, NUDT8, NUPR1, NUTM2F, NYX, OCEL1, OCIAD2, ODAD1, OGDHL, OGFOD2, OLIG1, OPLAH, OSGIN1, OVGP1, OVOL1, OXER1, OXLD1, P2RY11, PABPC1L, PAH, PALM3, PAM16, PANX2, PAQR6, PARD6A, PARP10, PAX2, PAX8, PAXX, PBX4, PC, PCK1, PCK2, PCP2, PCSK1N, PCSK4, PCYT2, PDF, PDZD7, PDZK1, PDZK1IP1, PEBP1, PEPD, PERM1, PEX11G, PEX16, PEX39, PFDN6, PGA3, PGA5, PGAM2, PGGHG, PGLS, PGP, PHKG2, PHPT1, PHYHIPL, PICK1, PIDD1, PIERCE1, PIGQ, PIGR, PILRB, PIPOX, PITX1, PJVK, PKD1L2, PKLR, PLA2G12B, PLA2G1B, PLA2G6, PLAAT2, PLAAT4, PLAC8L1, PLCH2, PLEKHA6, PLEKHJ1, PLG, PLIN4, PLIN5, PLLP, PLPPR1, PLXNB1, PNKP, PNMA3, PNMA6A, PNPLA1, PNPLA7, POLR2I, POLR2J, POLR2L, POP5, POU2AF3, POU5F1, POU5F1B, PPDPF, PPOX, PPP1R14B, PPP1R14D, PPP1R16A, PPP1R1A, PPP1R35, PRADC1, PRAP1, PRDX2, PRDX5, PRELID1, PRKCZ, PROC, PRODH, PRODH2, PROZ, PRPF40B, PRR22, PRR5, PRR5-ARHGAP8, PRR7, PRSS27, PRSS50, PRSS53, PRSS8, PSENEN, PSMB10, PSMB3, PSMG3, PSMG4, PTDSS2, PTGES2, PTH1R, PTK6, PTOV1, PTRH1, PUS1, PUSL1, PVALB, PXMP2, PYCR3, PYROXD2, QDPR, QPRT, QRICH2, QTGAL, QTRT1, RAB11FIP3, RAB17, RAB24, RAB26, RABEP2, RAC3, RAD9A, RAP1GAP, RASSF7, RBP4, RBP5, RDH12, RDH16, RDH5, RECQL4, REEP6, RELL2, REM2, REN, RENBP, REX1BD, RFNG, RFXANK, RGL3, RGN, RGS14, RGS7, RGS9BP, RHBDD3, RHBDL1, RHCG, RHOD, RHOT2, RHOXF1, RHPN1, RIDA, RILP, RNASEH2C, RNASEK, RND2, RNF126, RNF181, RNF186, RNF207, RNF208, RNFT2, RNPEPL1, ROGDI, ROMO1, RORC, RPL35, RPP21, RPP25L, RPS15, RPS19BP1, RPS28, RPUSD1, RRAD, RSKR, RSPH14, RSRP1, RTEL1, RTKN, RUFY4, S100A1, S100A14, SAC3D1, SACK1H, SAMD10, SAPCD1, SARS2, SAT2, SAXO4, SCAND1, SCGB1D2, SCNN1D, SCO2, SCRN2, SDF2L1, SDHAF1, SDR39U1, SDSL, SEC31B, SELENOO, SEMA3B, SERF2, SERINC2, SERPINA6, SERPINC1, SERPINF2, SGK2, SH2B1, SH2D3A, SH3GL2, SH3GLB2, SHARPIN, SHBG, SIGIRR, SIRT6, SIRT7, SIVA1, SLC10A2, SLC13A1, SLC13A2, SLC13A3, SLC16A11, SLC16A9, SLC17A1, SLC17A3, SLC22A1, SLC22A11, SLC22A12, SLC22A13, SLC22A14, SLC22A2, SLC22A5, SLC22A6, SLC22A7, SLC22A8, SLC23A1, SLC23A3, SLC24A5, SLC25A1, SLC25A10, SLC25A18, SLC25A29, SLC25A34, SLC25A39, SLC25A41, SLC25A42, SLC25A45, SLC25A47, SLC26A1, SLC26A7, SLC26A9, SLC27A5, SLC28A1, SLC2A2, SLC2A4RG, SLC30A2, SLC33A2, SLC34A1, SLC34A3, SLC36A2, SLC37A4, SLC39A4, SLC39A5, SLC45A2, SLC47A1, SLC47A2, SLC51A, SLC51B, SLC52A1, SLC5A1, SLC5A10, SLC5A11, SLC5A12, SLC5A2, SLC5A9, SLC66A1, SLC67A1, SLC6A12, SLC6A13, SLC6A18, SLC6A19, SLC7A9, SLFNL1, SLX1B, SLX9, SMIM24, SMIM29, SMPD2, SMTNL2, SNORC, SNRNP25, SNRNP70, SNTA1, SNX22, SOAT2, SOCS1, SORCS1, SPACA6, SPAG5, SPAG8, SPATA25, SPATA2L, SPATA33, SPEF1, SPIRE2, SPMIP6, SPNS3, SPPL2B, SPR, SPRN, SPSB2, SPSB3, SPTBN4, SRA1, SRRM5, SSNA1, ST6GALNAC2, STAP2, STARD10, STPG3, STRC, STUB1, STX1B, SULT1A1, SULT1A2, SULT1A3, SULT1C2, SURF1, SURF2, SYCE1L, SYCE3, SYNC, SYNE4, TACO1, TAF10, TAGLN3, TARBP2, TBC1D24, TBC1D3B, TBC1D3C, TBC1D3H, TBX6, TCAP, TECR, TEDC2, TEKT2, TEN1, TEPSIN, TEX264, THAP3, THAP7, THOC6, THRSP, TIGD3, TIMM13, TIMM17B, TIMM44, TIMM8B, TINAG, TJP3, TKFC, TLCD1, TM4SF5, TM6SF2, TM7SF2, TMC4, TMED6, TMEM120A, TMEM125, TMEM129, TMEM134, TMEM139, TMEM141, TMEM143, TMEM150A, TMEM160, TMEM161A, TMEM171, TMEM174, TMEM175, TMEM176A, TMEM177, TMEM178A, TMEM184A, TMEM198, TMEM205, TMEM208, TMEM219, TMEM223, TMEM256, TMEM259, TMEM266, TMEM52, TMEM54, TMEM72, TMEM82, TMEM86B, TMPRSS2, TMPRSS5, TMT1B, TMUB1, TNFRSF12A, TNFRSF14, TNFRSF25, TNFRSF6B, TNFSF12-TNFSF13, TP53I13, TP53I3, TPGS1, TPRN, TPSG1, TRABD, TRAF4, TRAPPC2L, TRAPPC5, TRAPPC6A, TREH, TREX1, TRIM10, TRIM15, TRIM50, TRIM74, TRMT1, TRMT2A, TRMU, TRPT1, TRPV1, TRPV4, TSNAXIP1, TSPAN1, TSPAN10, TSPAN33, TSPO, TST, TSTD1, TTBK1, TTC16, TTC21A, TTC36, TTC38, TTLL13, TTLL3, TTLL6, TUBA4B, TUBA8, TUBGCP6, TXN, TXNRD2, U2AF1L4, UBALD1, UBD, UBL5, UBQLNL, UBXN11, UCN, UFSP1, UGT1A6, UGT1A9, UGT2B10, UGT2B7, UGT3A1, ULK3, UMOD, UPB1, UPK3B, UPK3BL1, UPP2, UQCC2, UQCC3, UQCR10, UQCR11, UQCRQ, USE1, USH1C, USP2, VIL1, VPS28, VPS9D1, VWA3A, VWCE, VXN, WDR13, WDR18, WDR83, WDR90, WDR97, WFIKKN1, XPNPEP2, YBX2, YDJC, YIF1A, YJEFN3, YJU2B, YPEL3, ZBTB48, ZDHHC11, ZDHHC12, ZDHHC24, ZFAND2B, ZFPM1, ZGLP1, ZGPAT, ZMAT5, ZMYND10, ZNF205, ZNF296, ZNF358, ZNF414, ZNF444, ZNF513, ZNF524, ZNF579, ZNF593, ZNF688, ZNF692, ZNF771, ZNF787, ZNF789, ZNF837, ZNHIT1, ZNHIT2, ZNRD2, ZYG11A

Column: mmc7.xlsx-G4_Negative-Names_of_the_transcripts_with_Gi4_-0_02
Caption: Table S7
Genes (364): A1CF, ABCB1, ABCC2, ABCC6, ABTB3, ACE2, ACMSD, ACP3, ACSM2A, ACSM2B, ACY3, ADAMDEC1, ADH6, ADORA1, AFM, AGMAT, AGMO, AGT, AGXT, AGXT2, AKR1B10, ALDH4A1, ALDH8A1, ALDOB, ALPI, ANGPTL3, ANKRD2, ANKS4B, ANPEP, ANXA13, AOX1, APOB, APOC2, APOE, APOH, AQP2, AQP9, ARMC3, ARSI, ASGR2, ASPDH, B3GALT5, B3GNT3, BAAT, BBOX1, BCO1, BHMT, C11orf86, C1QL1, C1R, C1S, C2, C3, CADM3, CALB1, CALML3, CAPN6, CCL15, CCL19, CCR1, CD70, CD79A, CDH17, CDH2, CDH6, CDHR1, CDHR2, CDHR5, CES1, CFB, CHI3L2, CHIT1, CHRDL1, CHST13, CIDEC, CLDN16, CLDN19, CLDN2, CLIC6, CLMB, CLMP, CLRN3, CNDP1, COL22A1, CP, CPA4, CPN2, CR1, CR2, CRACD, CRB2, CREB3L3, CRP, CRYAA, CTSE, CTSV, CTXN3, CUBN, CXCL13, CXCL14, CXCL6, CYP17A1, CYP24A1, CYP2C9, CYP4F2, CYP4F3, CYP8B1, DAO, DCN, DDC, DDN, DEPDC7, DGAT2, DGKG, DIO1, DNAJB13, DNAJC12, DNER, DPEP1, DPYS, DRC7, DUSP9, ELFN2, ENPP6, ENPP7, EPHA7, EPS8L3, EYA2, F2, F5, FABP1, FAM135B, FAM151A, FCAMR, FCRL5, FERMT1, FGA, FGB, FGF5, FGG, FLNC, FMO1, FMOD, FRMD1, FTCD, FUT3, FUT6, G6PC1, GALNT5, GC, GDA, GFPT2, GFRA1, GGT1, GJA3, GJB1, GJB2, GLDC, GLOD5, GLTPD2, GLYAT, GLYATL1, GPD1, GPR15LG, GREB1, GSTA1, GSTA2, GYG2, GZMK, HABP2, HAMP, HAO2, HAVCR1, HECW1, HHLA2, HNF4A, HNF4G, HP, HPCAL4, HPD, IGF2BP1, IGFBP1, IGSF11, IL1R2, IL20RB, IL22RA1, INHBE, IYD, JCHAIN, KCND3, KCNH6, KCNJ10, KCNK10, KMO, KNG1, KYNU, LAMB3, LBP, LGALS2, LRG1, LRP2, LRRC19, LRRN4, MAB21L4, MAP7D2, MARCO, MAT1A, MFSD2A, MGST1, MIOX, MISP, MME, MMP7, MOCOS, MOXD1, MRO, MT1F, MT1G, MT1H, MTTP, MUC13, MYO7B, MYOM3, NAPSA, NAT8, NEFL, NEFM, NGEF, NHERF4, NKAIN4, NPC1L1, NPHS1, NPL, NR1H4, NSG1, NUGGC, OLR1, PACSIN1, PDPN, PDZK1IP1, PI3, PIGR, PIK3AP1, PIPOX, PITX2, PKLR, PLA2G12B, PLA2G2D, PLG, PLTP, PLXNC1, PNPLA1, POU2AF1, PPP1R14D, PPP1R1A, PRAME, PRAP1, PRIMA1, PROC, PRODH2, PROM1, PSAT1, PTGDS, PTPRO, RARRES1, RBP4, RBP5, REG1A, RELN, S100A1, SAA1, SAA2, SCNN1G, SERPINA4, SERPINF1, SERPINF2, SIRPG, SLC10A2, SLC12A3, SLC13A1, SLC13A2, SLC13A3, SLC15A1, SLC16A9, SLC17A1, SLC17A3, SLC22A11, SLC22A2, SLC22A6, SLC22A7, SLC22A8, SLC23A1, SLC23A3, SLC28A1, SLC2A2, SLC2A5, SLC30A2, SLC34A1, SLC34A2, SLC36A2, SLC38A5, SLC39A5, SLC47A2, SLC4A4, SLC52A1, SLC5A10, SLC5A12, SLC5A2, SLC5A9, SLC6A13, SLC6A20, SLC7A7, SLC7A9, SLPI, SORCS3, SOWAHA, SPNS3, SPOCK1, STRA6, STRIP2, TEX11, TFEC, THPO, TINAG, TM4SF4, TM4SF5, TM6SF2, TMEM150B, TMEM45B, TMEM82, TMT1B, TNFRSF17, TNFRSF9, TOX, TREH, TRIM15, TRIM54, TSKU, TSPAN1, TSPAN8, TUBA3D, TUBA4B, UBD, UCHL1, UGT1A3, UGT1A6, UGT1A8, UGT1A9, UGT2A3, UGT2B7, UGT3A1, UGT3A2, UMOD, UPB1, UPK1B, UPP2, USH1C, VIL1, VNN1, VTN, WT1, XPNPEP2, ZBED2, ZNF804A

Column: mmc7.xlsx-G4_Positive-Names_of_the_transcripts_with_Gi4_0_01
Caption: Table S7
Genes (673): ABCA10, ABCG4, ACCS, ACYP1, ADAMTS13, ADAT2, ADCY1, ADCY4, ADCY5, ADGRF5, ADM, ADM5, ADRA2B, ADSS1, AGAP4, AGAP6, AGER, AGTR1, AKAP6, AMH, AMY1A, AMY2A, AMY2B, ANGPT2, ANKK1, ANKRD23, ANKRD36, ANKRD36B, ANKRD9, ANO2, ANO4, AOC2, APBB3, APOLD1, ARAP3, ARC, ARGLU1, ARHGAP33, ARHGAP8, ARHGEF15, ARHGEF17, ASB16, ASIC3, ASTN2, ASXL3, ATAD3B, ATG16L2, ATOH8, ATP13A4, ATP2A1, ATP2B2, ATP6V1B1, AVIL, B4GALNT1, BAALC, BCL6B, BCO2, BDNF, BEX5, BMX, BRICD5, BTNL9, C19orf18, C1QL4, C1QTNF9, C1QTNF9B, C20orf204, C2CD4C, C4BPB, C6orf163, C9orf153, CA4, CACNB1, CACNB2, CAPN13, CARMIL3, CASP12, CATSPER2, CATSPERQ, CATSPERZ, CBARP, CC2D2B, CCDC116, CCDC144A, CCDC154, CCDC17, CCDC183, CCDC78, CCDC85A, CCL16, CCM2L, CCNB1IP1, CCNL1, CCNL2, CD300LG, CD36, CD9, CDH13, CDH8, CDK3, CDKN2B, CEACAM19, CELF6, CENATAC, CEND1, CENPT, CENPV, CES4A, CFAP44, CFAP58, CFAP74, CGB7, CHD5, CHKA, CHTF18, CIART, CIB4, CIRBP, CKB, CLASRP, CLEC1A, CLEC3B, CLK1, CNGA1, COL11A2, COL21A1, COL24A1, COL25A1, COL4A3, COL5A3, COL9A1, COX4I2, COX7A1, CPA6, CPLX1, CPNE2, CPT1B, CREG2, CRYGS, CSAD, CSGALNACT1, CSMD2, CSPG4, CSRNP1, CUZD1, CWH43, CYP2D6, CYP2D7, CYP46A1, DCAF4L1, DCLK2, DCLK3, DDIT4L, DGKE, DGKI, DIPK1B, DIPK2B, DKK1, DLK2, DLL1, DLL4, DLX1, DLX5, DLX6, DMTF1, DNAH17, DNASE1, DNASE1L2, DNHD1, DOC2A, DOCK6, DPY19L2, DRD2, DRICH1, DSCAML1, DYNLT2, EBF2, EBF3, EDNRB, EFCAB13, EFCC1, EFR3B, EGFL7, EGFL8, ELAVL2, ELAVL3, ELOVL2, EME2, ENGASE, ENTREP1, EPOR, ESAM, ESM1, EXD3, EXOC3L1, EYA4, F2RL3, FABP4, FAM13C, FAM153A, FAM156A, FAM162B, FAM163A, FAM193B, FAM241A, FAM24B, FAM43A, FAM9C, FATE1, FBXO39, FGF12, FGF17, FHDC1, FIBCD1, FLT4, FOSB, FOXF1, FOXI2, FREM1, FUT1, FUT2, FXYD6, GABBR1, GABRD, GABRE, GABRG1, GADD45G, GALNT15, GALR1, GARIN1A, GAS6, GATA2, GCNA, GDF6, GIGYF1, GIPR, GJA4, GJC1, GJC2, GKAP1, GNB3, GNRH1, GOLGA6L10, GOLGA6L9, GOLGA8A, GOLGA8B, GPAT2, GPC2, GPIHBP1, GPR17, GPR3, GPR4, GRAPL, GRIK3, GRIN2C, GRIP2, GRM3, GSDMB, GSN, GUCA1B, H4C16, HAP1, HAPLN2, HDC, HEATR4, HES4, HES5, HES7, HEY1, HIF3A, HIGD1B, HOXB3, HOXB5, HOXB6, HOXD3, HOXD4, HS6ST3, HSD11B2, HSD17B3, HSF4, ID3, IGF2, IGSF9B, IL11RA, IL17RE, INHA, INHBB, INSYN1, INTU, IQCN, ITGA10, ITGA2B, IZUMO1, JAG2, JMJD7-PLA2G4B, KANK3, KAT2A, KATNAL2, KCNAB3, KCNE4, KCNIP2, KCNJ11, KCNK7, KCNN1, KCNT1, KHDC4, KIAA1328, KIF25, KIF26A, KIFC2, KISS1R, KIT, KLHDC1, KLHDC8A, KLHL17, KLHL31, KRABD3, KRTAP5-1, KRTAP5-8, L3MBTL1, LAMC3, LARGE2, LCAT, LCN10, LDB2, LDLRAD2, LENG8, LHFPL4, LIN7A, LIPE, LMTK1, LOC391322, LOXHD1, LRIT3, LRRC14B, LRRC17, LRRC39, LRRC70, LRRC71, LRRTM2, LSMEM1, LUC7L, LY6G5B, MAFF, MAFK, MAGI1, MAMDC4, MAMSTR, MAP2, MAPK8IP3, MARK1, MASP2, MATCAP1, MCF2L, MDGA2, MDM4, MEOX2, METTL3, MICU3, MLPH, MOV10L1, MPP3, MPPED2, MROH7, MSANTD2, MSH5, MSI1, MSTN, MTA1, MTUS2, MUC20, MUC4, MUC5B, MYH3, MYH7B, MYO1H, MYOT, MYRIP, MYT1, MZF1, N4BP3, NAALAD2, NBEAL2, NDRG2, NEIL1, NETO1, NEURL1, NFATC4, NFKBID, NGFR, NIPSNAP3B, NKPD1, NKTR, NLGN4X, NNAT, NOG, NOTCH4, NOVA2, NOXA1, NPFF, NPIPB3, NR3C2, NR4A1, NRARP, NRG2, NRG4, NRXN3, NSG2, NSUN7, NTN1, NTN5, NTSR1, NWD1, NXPH4, ODAD1, ODAD3, OLFML2A, OPCML, OTUD3, OTUD7A, OXGR1, PABPC1L, PABPC4L, PAQR6, PCDH19, PCP2, PDE1C, PDE2A, PDE4C, PDE8B, PDGFD, PDLIM4, PEAR1, PER1, PGGHG, PHF1, PHKG1, PIDD1, PILRB, PKD1L1, PKN3, PLA2G6, PLAC9, PLEKHH1, PLVAP, PLXDC1, PNISR, PNMT, PNN, PNPLA7, POPDC2, POU2AF3, POU4F1, POU6F1, PPP1R3E, PRCD, PRICKLE4, PROCA1, PRPF39, PRPH, PRR5-ARHGAP8, PRRT1, PRRT2, PRSS50, PSORS1C2, PTGER3, PZP, QRICH2, RAET1G, RAPGEF3, RAPGEF4, RASD1, RASGRF2, RASIP1, RASL10A, RBM44, RBM6, RBP7, RCAN2, RCOR2, REM2, RERGL, RFX8, RGCC, RGL3, RGS16, RGS5, RIMS1, RIPOR3, RNF207, RNPC3, ROBO4, RP1L1, RPS28, RPS6KL1, RSRP1, S1PR3, SCARF1, SCGN, SCML1, SCN4A, SCN4B, SCNN1D, SCUBE2, SDCBP2, SDR39U1, SEC31B, SEMA3F, SEMA6B, SEMA6D, SEPTIN4, SERHL2, SERINC4, SGIP1, SGSM1, SGSM2, SH3BP4, SH3TC2, SIK1, SIX1, SLC10A4, SLC12A5, SLC16A11, SLC16A8, SLC18A2, SLC1A2, SLC22A23, SLC24A5, SLC25A27, SLC25A29, SLC29A2, SLC29A4, SLC2A4, SLC35F1, SLC38A11, SLC4A11, SLC5A4, SLC6A1, SLC6A3, SLC9A5, SLCO4A1, SLFNL1, SMTN, SMTNL1, SNRNP70, SOX11, SOX17, SOX8, SPACA6, SPARCL1, SPATA25, SPATA31G1, SPATA6L, SPDYE5, SPDYE6, SPINK5, SPMIP6, SPRY1, SPSB4, SPTBN5, SRSF5, SST, ST8SIA5, STAC2, STPG3, STRC, STUM, SULT1A3, SYCP2, SYNGAP1, SYT7, TAF1C, TAL1, TAS2R14, TAS2R5, TBC1D3B, TBX2, TCAP, TCF15, TCIM, TDRD10, TDRD6, TESC, TFF3, THBS4, THSD7B, TIMP3, TLCD5, TLE2, TMEM151B, TMEM204, TMEM233, TMEM255B, TMEM38A, TMEM74B, TMEM88, TMEM8B, TMPRSS5, TMPRSS9, TMSB15A, TNFRSF4, TNS2, TP53I11, TPPP, TRIB2, TRIM7, TRIM74, TRMT9B, TSC1, TSPAN5, TSPAN7, TSPOAP1, TSPYL2, TSSK3, TSSK4, TTC21A, TTLL10, TTLL3, TUBGCP6, UBE2QL1, UCP3, UNC80, UPK3BL1, USHBP1, VAT1L, VAX2, VEGFA, VIP, VIPR1, VN1R1, VSIG2, VWF, WDR27, WDR97, WNT11, WNT6, WSB1, XRCC3, YJEFN3, YPEL4, ZDHHC11, ZFP28, ZGLP1, ZMAT1, ZNF135, ZNF154, ZNF160, ZNF177, ZNF208, ZNF211, ZNF219, ZNF233, ZNF266, ZNF337, ZNF345, ZNF418, ZNF433, ZNF439, ZNF471, ZNF491, ZNF514, ZNF540, ZNF577, ZNF662, ZNF676, ZNF692, ZNF711, ZNF732, ZNF750, ZNF793, ZNF841, ZSCAN18, ZSCAN4
